Paper: PMC7566273
Gene lists read by software from the paper's tables and supplementary files (Rummagene). Names were converted to human gene symbols, whatever the organism studied; row order is not kept.

Column: fimmu-11-564699.nxml--Target_gene
Caption: polymerase and 10 picomole of primers specific to mouse BAFF or TLR1 to TLR9 (**Table 1**)  Sequences of primers used for RT-PCR analysisBAFFTLR1TLR2TLR3TLR4TLR5TLR6TLR7TLR8TLR9β-actin
Genes (10): TLR1, TLR2, TLR3, TLR4, TLR5, TLR6, TLR7, TLR8, TLR9, TNFSF13B
